Paper: PMC7801437 (part 1 of 2)
Gene lists read by software from the paper's tables and supplementary files (Rummagene). Names were converted to human gene symbols, whatever the organism studied; row order is not kept.

Column: 41598_2020_80334_MOESM4_ESM.xlsx-OXPHOS_structural_assembly-OXPHOS_structural_and_assembly_genes_per_dataset; 41598_2020_80334_MOESM4_ESM.xlsx-OXPHOS_structural_assembly-Unnamed_7
Caption: the LE and HE beta cell populations across all four donors (Fig. 2B, Table **S3**)  Supplementary Table S3
Genes (111): COX6B1, CYC1, COA5, ATPAF2, TIMMDC1, SDHA, BCS1L, NDUFA10, SDHB, SDHAF3, NDUFB11, UQCRC2, ATP5PF, NDUFA2, TMEM126B, SDHAF4, COA6, COA3, NDUFA5, NDUFB1, NDUFAF2, COA1, COX11, UQCRQ, NDUFB9, UQCRFS1, UQCC1, COX14, ATP5MG, COX15, ATP5F1B, ATP5F1E, COX7C, NDUFB6, UQCRH, ATP5IF1, UQCRC1, NDUFB10, NDUFB7, NDUFA11, NDUFS3, NDUFV3, NDUFB2, ATP5F1A, NDUFS6, SDHD, ATP5F1C, NDUFA6, COX6C, COX8A, COX7B, ATP5MC1, NDUFC2, ATP5PD, NDUFB3, NDUFC1, UQCR11, COX17, NDUFB8, NDUFA1, NDUFAF7, COA4, SURF1, ATP5PO, ATP5MC3, SDHAF2, NDUFA8, NDUFAF4, COX7A1, SDHC, NDUFAF5, NUBPL, COX5A, COX4I1, ATP5MF, FOXRED1, NDUFS7, NDUFS4, NDUFA12, COX19, COX18, NDUFS2, NDUFV2, ATPAF1, NDUFAF6, COXFA4, ATP5MC2, NDUFA13, COX7A2, NDUFA9, UQCRB, COX5B, NDUFAB1, SCO1, NDUFA3, UQCC2, NDUFV1, COX6A1, NDUFB5, ATP5PB, NDUFAF1, NDUFB4, ATP5ME, NDUFS8, NDUFS5, NDUFAF3, COX20, UQCR10, ATP5F1D, NDUFS1, UQCC3

Column: 41598_2020_80334_MOESM4_ESM.xlsx-OXPHOS_structural_assembly-Unnamed_6
Caption: the LE and HE beta cell populations across all four donors (Fig. 2B, Table **S3**)  Supplementary Table S3
Genes (76): UQCRC2, NDUFS1, SDHC, NDUFB5, COX7B, CYC1, ATPAF2, UQCRH, COX5B, BCS1L, COA4, NDUFA2, ATPAF1, NDUFAB1, NDUFB11, COX6B1, SDHA, COA3, TMEM126B, SDHD, NDUFS2, COX7A2, NDUFS4, UQCRQ, NDUFS3, COX10, NDUFV3, NDUFB9, COX6C, SDHAF3, NDUFS6, FOXRED1, NDUFAF3, TIMMDC1, NDUFC1, UQCRFS1, COX11, NDUFB1, UQCR11, SDHAF4, COA1, NDUFA12, NDUFA8, SDHB, COX14, UQCRB, COX4I1, COX8A, COXFA4, NDUFB6, NDUFAF4, ECSIT, COA5, COX5A, NDUFAF1, NDUFS8, COX7C, NDUFAF2, NDUFB8, COA7, COX15, NDUFAF7, NDUFB3, SDHAF2, NDUFB2, NDUFB4, COX6A1, UQCR10, COX17, SCO1, UQCRC1, NDUFA5, NDUFS5, NDUFA1, NDUFC2, COA6

Column: 41598_2020_80334_MOESM4_ESM.xlsx-OXPHOS_structural_assembly-Unnamed_9; 41598_2020_80334_MOESM4_ESM.xlsx-OXPHOS_structural_assembly-Unnamed_16
Caption: the LE and HE beta cell populations across all four donors (Fig. 2B, Table **S3**)  Supplementary Table S3
Genes (96): NDUFAF7, COX20, UQCRFS1, CYC1, COX5A, NDUFAF5, NDUFAF4, COX17, COX7C, COX4I1, COX10, UQCRH, UQCRB, NDUFV1, NDUFB8, NDUFS6, NDUFAF1, NDUFA12, NDUFA1, COXFA4, NDUFAB1, UQCR11, SDHB, NDUFAF6, NDUFS7, NDUFS1, TMEM126B, NDUFC1, NDUFS2, UQCRC1, UQCC2, SDHAF4, COA5, NDUFA8, COX7A2, SDHD, COX6A1, COX19, ATPAF1, SDHA, NDUFAF2, NDUFA9, NDUFB1, NDUFA13, SDHC, COX6B1, COX15, NDUFB11, COX8A, NDUFAF3, NDUFA10, NDUFC2, ATPAF2, COX7A1, COX5B, COA3, NDUFB2, COA6, NDUFB3, UQCC1, SURF1, NUBPL, NDUFB7, NDUFS4, COA1, UQCR10, FOXRED1, BCS1L, NDUFA6, NDUFB4, COA4, TIMMDC1, NDUFV3, NDUFV2, UQCC3, NDUFB9, COX18, UQCRC2, NDUFS8, NDUFA2, NDUFB10, NDUFA3, SCO1, SDHAF2, NDUFS3, COX14, COX6C, COX11, NDUFA5, UQCRQ, NDUFA11, NDUFB5, SDHAF3, NDUFS5, COX7B, NDUFB6

Column: 41598_2020_80334_MOESM4_ESM.xlsx-OXPHOS_structural_assembly-Unnamed_22
Caption: the LE and HE beta cell populations across all four donors (Fig. 2B, Table **S3**)  Supplementary Table S3
Genes (57): COX6C, COX6A1, CYC1, COX4I1, ATP5MF, COX7A2, ATP5F1D, UQCR11, UQCRB, NDUFB7, NDUFS1, UQCRQ, ATP5MC1, UQCR10, NDUFB4, NDUFB6, ATP5IF1, NDUFB10, NDUFA3, NDUFB2, NDUFA10, NDUFB8, NDUFB11, NDUFA2, NDUFC1, SDHC, ATP5MG, UQCRC1, NDUFA13, ATP5F1E, NDUFS5, NDUFS6, NDUFB9, NDUFA6, NDUFA11, COX5B, ATP5ME, COX8A, UQCRH, COX6B1, NDUFC2, NDUFS2, ATP5MC2, COXFA4, ATP5F1B, NDUFS8, NDUFS7, NDUFA1, ATP5F1A, UQCRFS1, COX7C, NDUFS3, ATP5PO, NDUFA9, ATP5PD, SDHD, ATP5MC3

Column: 41598_2020_80334_MOESM4_ESM.xlsx-Whole_genome-Unnamed_7
Caption: the LE and HE beta cell populations across all four donors (Fig. 2B, Table **S3**)  Supplementary Table S3
Genes (826): OST4, PTPRF, C1orf122, DZIP3, ANAPC11, TM9SF2, UQCR11, SLC35B1, CLTA, LMAN2, TMED3, ACTB, VCP, SRSF9, ANXA6, H4C3, SLIRP, ERGIC3, SYT4, TKT, SF3B5, PTBP3, CST3, NHERF1, AK2, MT-CO1, PCSK2, GAPDH, TUBA1C, ATP1B1, EIF4G1, S100A11, TOR1AIP2, EIF5A, MRPS16, COX5B, MT-ATP8, MYH14, COX6A1, TTR, PSAP, MRPS21, MT-CYB, HID1, APBB2, VKORC1, RAD23A, FKBP2, PLCXD3, NEDD8, EDF1, TFF3, NBEA, GADD45G, TCEAL4, PDIA4, SNX17, H2AJ, NDUFA2, TPD52, AHCYL1, GOLGA4, TUFM, ID1, PARK7, CTRB2, ENDOD1, SCG2, PTMA, SF3B1, TAPBP, SOX4, MT-ND4L, MAGT1, ZBTB20, PPP6C, AKR1A1, B2M, DGUOK, ATP6V1G1, HSD17B14, ATP5PD, RAB2A, RTN3, RNASEK, HSPE1, NKX2-2, ATP5ME, PEBP1, H1-10, PCBP1, MT-ND6, RFC2, HNRNPA2B1, MZT2B, GFPT1, NDRG1, SGK3, COX6C, MARCKS, PRRC2A, PPA1, ATP6V1E1, PPIA, MLF2, MDH2, ATOX1, JAK1, PDX1, TMED2, LRP10, SUMO2, PFN2, MIF, ACAT1, HSD17B10, PPT1, POLR2L, NAP1L1, CXXC5, HEXB, LGMN, CFC1, MAGEH1, BRK1, NUCKS1, CD59, COX8A, BAG1, NDUFB9, CPNE3, TMEM59, SLC29A1, COX5A, PLEKHB2, ICA1, TMBIM6, LDLRAP1, PIGP, MYL12B, SNRPF, NDUFA1, LARGE2, BOLA3, DYNLL2, FLNB, EIF5A2, DYNLRB1, MAGED2, CALM3, AURKAIP1, ERH, CDKN1A, BUD23, GNAS, RBM4, MT-ND4, WARS1, TMBIM4, MGST2, FADS2, CAMK2N1, ARL2, HADH, SEC61A1, PTOV1, LMNA, PFDN2, PRDX5, COX7C, TTC3, SEC11C, SDHC, COX7A2, SEC61G, SLC7A2, SLC2A13, ATP5F1B, DNAJC7, PSMC1, CACNA1A, MDH1, SLC25A5, UFM1, SVIP, SEZ6L2, LARP1, NDUFA11, NCOR2, TENT5C, COX7A2L, PSMB5, SNRPG, COX6B1, ELOB, CALR, QPCT, HUWE1, VGF, PGAM1, WDR83OS, P4HTM, SLC38A10, WNT4, PSMD8, SCAND1, NDUFC2, CYSTM1, LAMP1, ASAP1, NLRP1, ATP5MK, SLC6A17, EPCAM, PCSK1, PRELID1, SCARB2, AQP3, SRSF11, GTF2I, NAXE, MTCH1, NDFIP1, CYC1, SDCBP, PSMA7, RTL8C, DAD1, MAP1B, ADCYAP1, ROMO1, YIPF3, NDUFA13, WSB1, GNG10, PDK4, CDC37, CIROZ, EIF4A1, CALM1, FUNDC2, CHCHD2, ATP5F1A, CPE, DDIT4, TIPIN, NDUFAB1, POMP, EIF2S2, CRELD2, RAB11B, AGT, ATP5PB, PRDX1, SLC43A2, GCG, GNB2, TIMP2, NDUFB11, DAP, HACD3, PMVK, ORC4, CNTN1, PPP1R15A, ATP5IF1, TMEM208, GADD45GIP1, HYOU1, NHP2, TPT1, GNAI2, UBB, HMGN1, PHC2, ARF1, DHRS2, ACTG1, TGFBR3, ATP9A, DNAJC3, MICOS13, PREPL, GTF2A2, CIB1, TUBA1A, SNU13, CAPZB, ATP2C1, PYCR2, NENF, TMOD1, IER3, NDUFA6, SRP14, NDUFB6, SLC7A8, SCG3, SF3B2, BSG, DEPP1, APLP1, RASD1, HSPA8, TMEM176A, G6PC2, NUDT3, MRPL51, STX1A, KDELR1, PSENEN, DLK1, ZKSCAN1, RAB22A, TOMM7, MAST4, PEG10, HNRNPR, HMGB1, SKP1, USP11, COX20, SDF2, SSTR2, UQCC2, PLP2, ELAPOR1, SEC13, HSPA5, TMEM141, MVB12A, CALM2, DBI, ITM2C, CTSD, SPINT2, UBL5, LRPAP1, SMPD1, UQCRB, EEF1A1, SCGB2A1, SORL1, POLR2E, CRIP2, CDC50A, ERP29, DDX17, SLC25A4, TMEM176B, ARMC10, TSPAN7, SELENOW, EEF1B2, RACK1, ENPP2, TRNP1, HAX1, ENO1, SEMA4B, MICOS10, CHGB, LAMTOR5, MT-CO3, MYDGF, PDCD6, ARPC3, ANXA5, TOMM34, NDUFB10, CD99, HIGD2A, VMP1, CNP, CD14, NDUFB8, FKBP8, C18orf32, KRT10, XBP1, PRPS1, WDFY2, C1QL1, PFN1, PARVB, TUBA1B, JTB, G6PC3, RASSF5, ARPC2, GNG4, YWHAH, SLC25A1, OLFM2, LAMTOR2, MT-CO2, TSPAN3, ELAVL4, ATP6AP1, APLP2, ADGRG1, ACLY, ETFB, YWHAQ, GRN, CLU, PSMB4, PSMB3, TNFRSF12A, PCBD1, DCTN3, UQCR10, GPX4, SLC22A17, CAMK2B, GPX3, APMAP, SLC25A39, KIF3B, YBX1, KDELR2, ERO1B, PAK3, SDF2L1, ST14, CNPY2, PSMB7, GADD45B, TUBB, MT-ND1, GSN, UBA52, SS18, SOD1, JUNB, NFIC, RHBDD2, EIF4G2, CD63, UQCRQ, TMEM205, EMC10, PRMT2, SNRNP70, SPCS2, CTSB, RAB7A, ILF2, PSMB2, CLTC, ALPK3, EEF1A2, C2CD4A, SELENOK, CSDE1, TMED10, BCAP31, PTMS, UQCRH, MRPL34, GANAB, NFKBIA, SIL1, TBCA, NDUFA5, RABAC1, HDLBP, TOR3A, GAD2, H3-3A, PRAF2, GABARAPL1, ANKH, NACA, SNRPN, ACADVL, SRSF8, LAMP2, RTCB, HSD17B12, LAPTM4A, CHMP2A, LAMTOR1, SPCS1, POLR2K, DDX6, ABR, TUSC3, KIF1A, ATP6V0E1, IER3IP1, LGALS3BP, ANXA11, SSR1, ANAPC5, PKM, NME2, SYNGR4, MT-ATP6, PRDX4, PFDN5, SND1, NDUFB1, ENTPD3, NDUFAF3, TXN, SREBF1, SMDT1, ATP6V0D1, TSC22D1, MGST3, DCTD, TMEM258, ESYT1, PSMB6, SEC61B, RHOA, ATP1A1, CCT3, HINT1, DHRS7, PARM1, TSTD1, C12orf57, COX4I1, STRAP, B4GALT4, VEGFA, CHD9, FAM177A1, ALDH1A1, TPP1, TXNL4A, TSPAN13, ATP5F1E, SCG5, DDX5, FUCA1, CHGA, OAZ1, VAMP8, HSP90AB1, ERLEC1, CYB5R3, TMEM147, NAMPT, ATP6V0E2, TMED7, AP2M1, SON, SLC25A6, RAN, SOD2, SLC25A3, MYO6, RNF130, FDPS, SYT7, PSMB1, SYT14, AP2B1, STXBP1, PRDX2, EIF1, MT-ND5, YIF1A, INS, ATP6V1F, ITGAV, P3H3, VAMP2, HM13, ORAI2, TMED9, KRT8, RBX1, CIAO2B, ECHS1, PDIA3, FBXO7, FTH1, DPM3, PPIB, UFC1, ATP5PF, COX14, SARAF, PLD3, CD68, GSTO1, COPRS, KTN1, BEX3, NDUFS5, SELENOH, DDOST, SAMD11, CSTB, EID1, SCD, MXRA7, NDUFB2, ATRAID, IQGAP1, HOPX, RNH1, TMED4, NUCB2, IDS, AOPEP, HERPUD1, TUBB4B, PEMT, NDUFB7, CMIP, ANXA7, FAM120A, IL6ST, CNOT7, SSR3, NDUFS6, ATP6AP2, PPDPF, MAN1A1, PPM1K, KLF10, YIPF2, HSBP1, SELENOT, CUTA, FAU, ANXA2, MAP3K13, TCF25, CCT7, MAGED1, PCDH17, LSM4, CHCHD10, ATP5MJ, GJD2, EDIL3, ATP6V0B, SLC30A8, NDUFB3, SEC23B, COPZ1, PAFAH1B2, COA3, TMCO1, BEX1, TMA7, SH3BGRL3, PLXNB2, MIDN, PSMD1, NEUROD1, PSMD3, RAB13, DYNLL1, ENSA, MTCH2, FXYD2, SPCS3, ARHGDIA, EEF2, MRPL20, PRKAR1A, YWHAB, NKX6-1, ZNF706, C2CD4B, LMAN1, ABCC8, LAPTM4B, RHOBTB3, SAR1B, CYCS, UBC, C19orf47, UBA1, DSTN, NDUFS7, ECH1, TCEAL3, CAPNS1, SRPRB, NDUFA3, TAGLN2, ACTN4, MYL6, NCSTN, MAN1C1, ITM2B, TRMT112, FAM3C, RNF167, C19orf53, METRN, PAX6, AP2S1, RTN4, IGFBP7, ATP5MF, UCHL1, SCP2, MSI2, SURF4, FTL, PRKCA, PAPSS2, OCIAD1, PHPT1, COX17, RAB3B, ATP5MC1, NDUFS8, TCTA, NPDC1, REEP5, FNIP2, EI24, ENO2, SEC11A, COPE, SSR4, PPP1R1A, TMEM219, SERF2, PDIA6, PAM, VPS13C, GOLM2, RGS9, MAFB, PEPD, CFL1, ARRDC3, ASAH1, PCP4, CNIH2, SRPRA, GNB1, PDE4DIP, OS9, COX7A1, ATP5MC3, MT-ND2, CCND2, SCGN, CPLX2, TGOLN2, P4HB, DDR1, SPRYD3, NDUFC1, MRPL57, VDAC3, SNRPD2, HSP90B1, GLT8D1, CLIC1, SYP, CCNI, TUBB2B, ATP5MG, GHITM, IAPP, CRELD1, KCNK16, SAP18, UCN3, MAFA, NAA20, CKAP4, APOBEC2, DPP6, GDI1, NHLRC2, GCH1, SNAP25, ALCAM, CD81, TIMP1, SSR2, PSMD11, ARF4, ATP5MC2, PSME2, UBE2I, BRD7, PPME1, ELMO1, NAA38, NDUFB4, TMEM245, NICOL1, RAC1, GPI, FAM174A, YIF1B, PCSK1N, G3BP1, GUK1, SERP1, VAT1, GABARAP, CD164, TUBA4B, TUBA4A, ALDOA, LAGE3, ARPC1B, MT-ND3, MANF, S100A6, STAT3, DYNLT3, ATP5F1D, PTPRN, IGF2, CLDN7, KPNB1, CHPF, PSMD2, ITGB1

Column: 41598_2020_80334_MOESM4_ESM.xlsx-Whole_genome-Unnamed_19
Caption: the LE and HE beta cell populations across all four donors (Fig. 2B, Table **S3**)  Supplementary Table S3
Genes (2445): UPF3A, SORT1, C15orf61, IVD, PPA1, MLST8, TFF3, COX17, PBRM1, RAP1B, CRELD2, RPL28, CNIH1, TXNDC15, RBFOX2, ERP44, TOM1, TRIM56, PTDSS1, DBNDD2, CPSF2, ANKRD12, TECR, GSTK1, OGDH, GNA11, PSMD1, SRF, UBXN2A, SNX9, EIF3A, DNPEP, SEC24C, RPS8, IL6R, WSB1, FNTA, RPS23, UQCRC1, RPS27, LRRC41, GOLGA4, TSHZ2, TOLLIP, EEF1A1, MAGED1, ZER1, DHX40, DPP7, SPSB1, LIMCH1, PTMA, UBALD1, ACTN4, SCG3, NDUFB10, RPS19, NUDT9, TSC2, MAPT, MAN1C1, CHFR, CHGA, PTRH1, RPL21, AHCY, TMEM134, CCT5, PREPL, DNM2, MAPRE2, DCAF10, KCNH2, MRFAP1L1, HELZ, SESN1, SCD, LARP1B, SF3B4, UPF1, COXFA4L3, TNRC6A, CSRNP1, AZIN1, RPL9, FDFT1, TIMM13, GSPT1, ARF3, TFG, DLGAP4, MAPRE1, LTBR, TBC1D9B, RABL6, MAP1LC3A, HINT1, RAB3GAP1, ATP2A2, TMEM109, OXA1L, PTPN23, HNRNPR, ARPP19, KIF5B, NDUFS1, NCOA1, STIM1, CRMP1, SEZ6L2, NDFIP1, TMED4, TSPAN3, CAPRIN1, DCAF11, PAX6, SHISAL2B, PDXDC1, MRPS33, TRIR, HIP1R, CSDE1, NOLC1, RACK1, ZNF655, ZZEF1, CDK5R2, SLC7A2, PFN1, CPT2, SPAG7, TSTD1, DCAF8, JAK1, KHDRBS1, PCDH17, HERC2, MYH14, ITGA3, REPIN1, CIROZ, FURIN, RRM1, PPL, DERL1, SERPINB1, MED11, UBL5, EIF6, MRPL51, BAG1, RPL3, WDR83OS, COPE, IRAK1, ISCU, SSR3, DNAJC19, TTC1, LEPROTL1, CAND1, EIF3H, NPC2, REEP3, NDUFB11, P4HA2, HYOU1, UBC, TRIM28, SGSM3, MAP2, DARS1, RPS27L, CALM1, DAZAP1, PRDX3, PCSK7, STK24, NAV1, BCL7B, ARMCX6, GCN1, SEC63, PNP, SCRN1, MRPS10, PA2G4, PDCD2, CCNY, WDR33, EXOC5, BMI1, WDR73, STT3B, VPS51, TMEM258, ACVR1B, EIF4EBP1, BRD4, PRDX5, KDELR2, PDIA5, IPO5, RPL10A, PSMD2, ARID3A, DDX5, REG1B, ZFAND3, RPLP2, DDIT4, ABHD12, ARCN1, SEC16A, HSPA9, ARL6IP5, GABPB2, ACIN1, LMBRD1, SRSF10, XRCC5, ERGIC2, KLC1, RAB15, SRPRA, METAP2, NPTN, DDX1, MACO1, STAT3, HYCC2, MRPL41, NAV2, CRELD1, CLDN3, MPLKIP, EIF3B, PTPRN2, SEC62, CYC1, PRCP, AKT1, TAF1D, TIAL1, RBM15B, CCDC124, SETD5, RPS10, SET, PEX16, GALNT8, SSR4, AK3, SQSTM1, EEF2, SGCB, TMEM256, CCDC30, DAD1, SLC39A9, HNRNPC, IER3, NAXE, CRADD, TERF2IP, RNF4, COXFA4, PSAP, EPHX1, GLIS3, THRAP3, RETREG3, MEAF6, ANXA2, SC5D, NARS1, CCT4, SELENOF, IRF2BP2, GOLPH3L, TRAPPC12, ZC3H7B, LURAP1L, S100A11, CEBPB, ACSL1, SERBP1, RAD1, HSPA4, NISCH, AIMP1, IER3IP1, PHC2, SRSF11, AKTIP, CXXC5, EXOSC6, PAICS, PPM1A, H3-3A, PKIB, EAPP, RAD17, RNF13, RAB5C, MRPL49, OSTC, CARS1, ISL1, NSA2, MARK3, PRR13, GSN, IDI1, SRGAP3, ANXA7, ATP5F1A, MED8, UCHL1, GNAS, UNC119B, SRSF2, CDC34, SURF2, CPD, BRD10, SRP9, RPSA, TSPYL2, WDR26, FDPS, RUSF1, OAZ2, POLR2B, PGPEP1, FLCN, CAP1, UBA52, TMEM39A, NIBAN2, ECI1, CLCN3, SLC43A2, GPX1, WFS1, RPRD2, PSMA2, C5orf15, GABARAP, COA4, RPLP1, LARP1, CDKN1A, TMBIM6, SLC44A1, SAR1B, EMC7, FNBP1L, EI24, RASD1, TRAM1, CCDC47, TSEN34, MBNL2, RRM2B, MYO15A, PAM, RAB5IF, DERL2, SYT17, MIA3, SCYL1, HNRNPH3, PERP, P3H4, STRAP, MRPL17, CALM2, SMARCA1, CHURC1, COX20, NECTIN2, TGOLN2, TNPO3, SRSF7, PTPN3, PRAF2, MED4, SRSF5, DHX9, SLC9D1, PNISR, RPS5, CRYZL1, TBC1D15, SRSF1, IL6ST, WDR82, ZNF763, ATP6V0B, SNX17, ABR, GOLM2, HP1BP3, FKBP4, ATP6V0A1, BAZ2A, MIDEAS, NUDT16L1, PYURF, RPL36AL, LGMN, MYH9, ATP9A, SOD2, PRSS23, NRCAM, ABCG1, NUDT21, PSMA7, PCSK2, ITM2B, TTR, PLEKHM1, SND1, ADRM1, PLEKHA5, ELOB, MGST3, TMEM208, CAPN2, GDI2, VAMP2, NELFA, TCEAL4, NME3, LDLR, TAOK1, NSMF, SYNGR2, JAGN1, ZMAT2, TNFRSF1A, YWHAZ, PDIA3, CNPY3, NDEL1, HADHA, COA3, RPL36, SPINT2, SUMF2, BTG3, RBM4, SNRPB2, LTAP1, PLD3, DECR1, GLOD4, PFDN5, BEX4, SMAP1, CDK16, MVP, LYRM4, NCKAP1, TSPAN13, MAN2A1, CPE, KCMF1, NDUFS6, PBX1, PNRC1, CENPB, SLC66A2, PPP2R5A, MED29, MTRFR, KGD4, UBE2D2, PIAS1, PHB2, SLC11A2, RNF7, TUT4, QRICH1, TMEM41B, CMTM4, DNAJC8, MLLT6, MRFAP1, MYL12B, TRMT6, CCNQ, EIF4A2, SCAMP3, TGFB1, TMSB4X, YME1L1, GOLM1, RNF216, TPGS1, EID1, SNRPB, TLE2, PAFAH1B1, POLDIP2, ZRANB2, CAPNS1, RPL37, SMIM14, TMEM37, SLC71A1, ATRX, USP10, CTRB1, PRPSAP2, NME2, CYB5A, RAB18, CCPG1, TMEM127, PTTG1IP, SDF2, TRIP11, PTMS, GOLGA5, MAGT1, B4GALT2, PAPSS2, BLCAP, AP2A2, MRPL34, AP1M2, VPS35L, AP2A1, RANBP2, SEC61G, MCTS1, MARCHF6, TIMP2, TRA2A, DAAM1, SEC23B, GPBP1, EIF4B, PBXIP1, GATAD2A, MAN1A2, TACC1, NEURL1, SFXN1, UQCRFS1, SRSF4, ALDH1A1, MTHFS, MAPRE3, MARCHF7, ZNF766, CAMLG, GYG1, KDELR1, DNAJC1, EPRS1, NDN, PCNX4, RPL26, APLP2, GCG, SH3GL2, POMP, KDM5A, SRP54, TRA2B, SFPQ, HSD17B10, QPCT, CHTF8, SCAF11, AFF4, RHOBTB3, FBRS, SELENOS, PTPN2, RPL13A, SERPINA1, ERH, MRPL12, SPTAN1, HSP90B1, UBA2, GCC2, TIMP1, MTSS1, PCBP2, SDF4, CDC42EP3, PDE4DIP, MRPL22, ATXN2, SPPL3, CDC50A, COPZ1, DEPP1, PGLS, NDUFS5, MRPL2, MAST4, SEC61B, RIC3, SYF2, CDIPT, DPM2, SV2A, CD2BP2, GPR107, RASA1, TSPAN1, RBM10, SMIM29, ABL2, FADS2, FKBP1A, ATP5IF1, ATP6V1E1, RPS25, RAB4B, PCSK1N, PABPN1, EMC10, PRKDC, AIP, RNF128, YTHDF2, ERGIC3, NFKBIA, NR3C1, XPR1, SMAD5, SNRPN, SBDS, CNOT2, PPIG, DHPS, PRSS1, THOC3, KHDC4, KIF1A, RRAGD, TRIM69, DEK, BET1L, CANX, POLR1D, KIF21A, ATP6V0D1, CFL1, ALKBH5, KCNMB2, BAG6, PEMT, MED27, COMMD6, TMOD3, DCTN1, ORAI2, ARF1, EP300, SRRM1, RAB11B, ASAH1, ANKLE2, HCFC1R1, OBSL1, TXNDC12, PURB, EPM2AIP1, IMPDH2, DAPK2, RTN4, AKT3, PXN, KPNA5, SLC35E3, HID1, EIF2S1, BMS1, TSLIG1, CDK2AP1, NDUFA3, ATP6AP2, SNRNP27, PSMB3, TMEM38B, POLR2K, SH3GLB1, SURF1, MLXIPL, CCDC92, HOOK1, TMED2, SLC22A17, GET1, RWDD1, ATXN10, NDUFA6, BTG2, PEG10, PKN1, CD44, PIGT, WLS, TMEM59, DMTN, TMED7, PMF1, ERGIC1, ANAPC5, GPAA1, RPS16, PKD1, ZNF664, CTSA, EIF4H, RRBP1, HNRNPH1, SLC29A4, UNC45A, SGCE, ADGRL1, BMERB1, CCT8, CLINT1, BEX1, C19orf47, PCBP1, ITM2C, HSCB, SARAF, DENND4A, CAPZA2, IGF1R, MMS22L, AKR1B1, IFRD1, RAB27A, SAT1, KAT6A, ARFGAP2, PSMC6, NT5C3A, CTSZ, CTDSPL, SDHD, DPP6, BHLHE40, CMTM6, SKP1, ST14, FOXA2, TRAPPC1, AUP1, YPEL3, ASCC2, CELA3A, RSRP1, CYSLTR1, LMAN2, GNAI3, THADA, RBM23, NUCLEOLIN, FNIP2, RUFY3, TIMMDC1, ARAP1, FGFR1, FNDC3B, MYO6, RPS2, TBCC, UBALD2, SF1, DNAJA1, MKRN1, NUDT2, ATRAID, SLC3A2, RPS15, CDKN1C, STT3A, NDUFA13, ZKSCAN1, SOCS3, CLSTN3, KIAA2013, SYT13, GLG1, DPP9, FOXK1, CIRBP, ALKBH7, LAMP1, RNF10, CREBRF, INSM1, MAD2L2, PEX39, RPN1, EIF3C, CAMTA2, EIF3M, MFSD11, KCNK1, TUFM, SLC35B1, RPL27, ESRRA, DHCR7, PRRC2A, TCEA2, ELF3, CCT7, SELENOT, ORC4, GRN, IFI27L2, FAM174B, ACTG1, PSMB4, KIF3B, DEAF1, TMEM132A, RCC1L, MINDY2, WNT4, MIGA1, RARA, LMAN1, NBEA, NCSTN, IDS, KHSRP, PRNP, PDS5A, SSR1, CACNA1A, PRMT1, PLOD3, SEC24D, MAP7, SLC6A6, RPL10, TTL, TMEM192, NCALD, MXRA7, SCD5, GBA1, NELFB, RALBP1, CMTM8, RTN3, SPCS3, PDAP1, RPS18, PAFAH1B2, DNAJC10, CIAO2A, ZBTB20, SSR2, UBE2V1, EMP2, CTDNEP1, GOLGA3, RPL41, VMA21, EIF4A1, TSPAN7, TNFRSF12A, ATP1B1, NHP2, CHPF, H4C3, BORCS7, FLOT1, RPS24, HNRNPA2B1, HM13, CUL3, CADPS, NICOL1, RAC1, NDUFB9, C12orf57, TCF25, ZFYVE27, RPL32, SVIP, EMC1, H2AZ2, UBQLN1, VAT1, MAGED2, GNG5, COPS2, UGDH, KPNB1, HSPA5, SCG5, MEA1, MYO1B, FAM219A, CDC50B, NOL4, HNRNPF, XPO1, LAMTOR1, ANXA11, PDPK1, PRKAG1, GNA12, TNFRSF21, MIF, NCOR2, UXT, ATP5F1E, DCTN3, YY1, SYBU, APH1A, TMEM205, SPINT1, ROMO1, FBXO21, PRPF40A, ACTB, SAMD4B, TM2D1, NAT14, IDH3G, PPM1B, DUS1L, HPS4, HILPDA, RIC8A, TNPO1, SPEG, DDIT3, RPL36A, USE1, WDR45B, TPM1, JUNB, GNL1, NAP1L1, LSAMP, RFNG, ID4, FAM120A, TMEM176A, GLS, ARHGAP44, WDR1, STARD7, YY1AP1, ISCA1, AKIRIN1, RPAIN, PNN, PGAP4, EXOC3, CYB5R3, RTRAF, FAM177A1, YIPF6, NBR1, ARFGAP3, ANKRD11, FBXW5, LTBP3, ABCF1, COMMD9, CISD1, DEXI, MRPL57, LYPLA2, KRT8, MYL6, AARS1, CEBPD, UBFD1, LAMTOR2, TCEAL2, RPS7, AURKAIP1, PIH1D1, PIK3R2, PPP1R2, RTCB, CREB3, RNF145, SLC7A8, GK5, PCM1, FAAP20, ENTREP3, ARPC5, TSLIG3B, TXN, C8orf33, PTGES3, RTBDN, SESTD1, NT5C2, RABGAP1L, RPL31, CDK4, DNAJA4, CTNNA1, PPP1CB, NDUFA10, MRPL52, PTS, ERP29, TOP1, RNF115, SF3B1, RPL17, RNASEK, TXNDC11, NRBP1, SNRNP200, NSMCE3, YWHAG, B2M, PNPLA2, SLC2A13, JADE1, PDIA4, HERPUD1, TMSB10, UQCRH, GPX4, MANF, SLC25A3, RAD23A, RETREG2, MAP2K1, CD320, ATOX1, RNH1, CSNK1E, LSM3, YBX1, RPL14, RPL15, SYVN1, PTPRF, SORL1, CTBP1, SEL1L, DTX3, OST4, NDFIP2, GADD45GIP1, DIP2C, IFT25, FTO, SRP14, ARFIP2, METTL26, SELENOW, LMO2, TARS1, C6orf62, TMEM181, DDX3X, PRPS1, CNDP2, DPY30, MBD1, PABPC4, VPS4A, CD46, HOMER2, ARL1, CMIP, SCAND1, KCNK3, RHOB, MRPS5, MCRIP2, CLPTM1, MARCKS, MAPK8IP1, PABPC1, MRPS24, TSSC4, GTF2I, MORF4L1, MRPL14, MAGOH, DNAJC4, RPS9, ABI2, PRRC2C, TMEM259, GNL3, LPCAT3, KLHL5, DMAC2, LLGL2, U2AF2, MLX, ARHGEF12, SCARB2, HSBP1, ELAVL4, PSMD10, MRPS16, ATP5ME, FAM32A, CLIP1, MED24, MARK2, DEGS1, ATRNL1, TGFBR3, HDAC5, COQ8A, ILF3, HSPA1A, MRPL33, NHERF1, ATP6AP1, NDUFS2, DNASE2, ALG2, RBCK1, DNAJB2, RGS9, GOLT1B, MED10, RPL7A, LAPTM4A, PPP2R1A, GPRC5C, PET100, YWHAH, WDR46, CERS6, WWC1, ZBTB7A, RPL4, C22orf39, SUCLG1, MKKS, COX6C, ERO1B, EIF1, GBA2, RPL23, MKRN3, GTF2A2, DDX18, MRPS34, CNP, TMUB1, SDR39U1, ESYT1, RAB11A, CD9, DTD1, RPS15A, DIAPH1, LCOR, DYNLRB1, EIF4G3, PITPNC1, CD81, GNB5, DDOST, RPS20, RAB3IP, TRPM3, SMIM7, TIMM17B, FBXW2, FAM222A, SPAG9, TMX4, TCAF1, MAN2B2, ZSWIM8, SLC31A1, ZFR, RBM6, BNIP3L, ATP1A1, VOPP1, CPSF7, NONO, DDX17, SLC38A10, RPS27A, SFT2D1, PHACTR2, SLK, ZBED11, RPS13, CTSB, ARPC3, RPL19, MAP4K4, SLAMF6, YIPF2, KMT2C, ISG20L2, MYL12A, MRPS11, ZNF106, MLEC, NAA38, C18orf32, ANKRD65, CIZ1, KLHDC2, PSME1, CAMTA1, IFT20, YWHAE, CD59, RAB1B, VWA5A, RPL5, PTPRA, PURA, PTK2, GNAQ, NMT1, GTF3C1, CADM1, CDC37, UBE2J2, RAB21, CYFIP2, MSRB2, HMGN1, NR4A1, CDR2, SNF8, WAC, PRSS2, DLG4, RHBDD2, CALY, RAD50, GADD45B, TMEM14C, ANKHD1, MIMS2, FOXP1, BTF3, CNOT3, UBR4, SLC39A1, RPS21, MAP3K2, GTF2F1, NEK9, CBX3, DSTN, GABARAPL2, FADS1, GHITM, MZT2A, SLC25A5, PDXK, SUMO2, TLN1, CSTB, RPL11, URGCP, PRELID3B, LCMT1, UBE2G2, ATF3, EIF5B, ARHGDIA, APPL1, CLPP, PJA2, SF3B3, MEIS2, PTGR3, KLHDC7A, KMT2A, HEBP1, SDC2, RPL13, PDLIM5, CEBPG, SIK3, DNAJC5, SPG21, MRPS2, RPS3A, SLC25A39, FBXW4, PLEKHM2, UBE2H, ZNF506, RNF11, MBNL1, TMEM9B, ARL8A, NUCB2, SLC16A7, SLC4A8, UBXN1, UBXN4, PPIA, ACP1, ADGRG1, PGK1, TMED8, TADA3, KHNYN, PCGF5, PODXL2, PAK3, GRSF1, YRDC, SMARCC2, HSP90AB1, SAT2, SREBF1, HNRNPK, NCAM1, FXR1, CST3, HOOK3, BAIAP2, NSMCE1, LSR, C9orf78, SYNRG, GBF1, PPP6R1, ITGAV, ENAH, H3-3B, GIT1, CLTA, UNC50, CNPY2, RABGGTB, PDE12, CAMK1D, NUP98, PTPRN, POLR2J3, CNOT7, KCNK17, OGA, YIPF5, IER2, RPA3, VMA22, SHISA5, SSBP3, VLDLR, ZMAT3, ZFAND5, AHI1, MTDH, AHCYL1, CD164, PIN4, EDIL3, DUSP4, RPL24, ZNF768, PCSK1, ARHGAP5, CLPTM1L, PNPLA8, MYG1, BRD2, ZMIZ1, PEX26, NDUFS8, NT5C3B, TXNDC5, TM9SF3, SLC2A3, ERRFI1, CTBS, SMG1, ALCAM, PRPF31, ZYX, ADAMTSL2, DLG1, TXLNA, ZFP36, C6orf47, CHTOP, EGR1, MTPN, SNX2, GRAMD1A, RPL35, RPL27A, PAPOLA, FLNB, CSTPP1, GID8, EIF4G1, TTC3, HIPK2, TMEM87A, TNPO2, ARID1A, UBE2M, CDV3, DDX39B, TRPM7, MBP, KXD1, EIF2S3, EIF2S2, RPL12, NDUFA1, CLIP3, SELENOH, BCCIP, CRTAP, PSMB5, DNAJC2, IMP3, NBAS, ATP5MG, PEBP1, TMEM61, ACTR3, MTCH1, DVL1, EFNA5, PTGES2, RRP36, NFU1, FAM168B, CHCHD2, IPO9, NACA, PDX1, ARRDC3, SOCS2, R3HCC1, REEP5, VPS72, ATP5MC1, RSF1, AAMP, FAM174C, HNRNPD, POLR3A, TUG1, FOXP4, SMPD1, NKX6-1, TAX1BP1, GDE1, ZNF395, TMED5, MYO1D, GRB2, TSN, FAU, NF1, RNF213, AP1M1, WNK1, INTS1, C6orf89, HACD3, TUNAR, FKBP2, PTPA, EMC4, KLHL36, DYNC1H1, PPP2CB, CSNK1A1, COX6A1, RPS4X, ARG2, C1QL1, OS9, NEUROD1, HMGB1, PSMB7, JUND, GTF2IRD2, ZNF593, CBX6, QSOX1, CYSTM1, MANSC1, ATF4, USP12, CDH1, KIF13A, SLC30A8, CCNDBP1, LRRFIP2, GET3, UBE2Q1, SNRPF, RPS14, TARDBP, CNOT1, LNPEP, EPN1, HTT, ENPP2, PPP6C, AAK1, VEGFB, ANP32E, TRAPPC3, PLCXD3, SUPT5H, RNF130, NPLOC4, RPL18, EIF1AX, CHGB, TMED10, CIC, WDR13, UBAC2, COMMD4, SUGP2, ASPH, TM9SF2, MCL1, RAD23B, RFC2, IRF2BPL, PCMT1, IGBP1, RNF220, PGM3, TOM1L2, KCNMA1, STAG2, MAP1B, SCOC, MGRN1, SCAMP4, HNRNPM, FAF2, PSMB1, PSMA3, GSTP1, PSMD13, TIMELESS, LYRM2, SON, SUSD6, LGALS3BP, DST, PTBP1, DUSP8, GPX3, PHF1, CD151, RAI1, DSP, SERINC1, POLK, HNRNPA0, SEMA4B, LRRFIP1, SRSF9, SYNCRIP, GDF15, C19orf53, IREB2, RNF167, VMP1, ATP5PD, MYDGF, HECTD1, SNRPD2, BPNT2, NDUFB2, TUBB4B, ERCC1, ATXN2L, EIF1B, DGUOK, MAGEH1, ALDH9A1, YIPF4, RPL22, SUN1, FBXL17, MGAT4B, SLC12A5, MESD, PHACTR4, TMEM14B, NUMA1, SRSF8, PDIA6, TNS3, ACLY, ZNF580, FAM199X, TUBA1B, UBB, MLXIP, MACROH2A1, HTATIP2, MRPL27, SNX19, ADM, CUX1, XBP1, FTL, KIAA0319L, CWC15, CS, CCNB1IP1, MAL2, COMTD1, OLFM1, PLXNA3, RPL7L1, TBC1D9, P4HB, SLC25A6, OAZ1, ITGB1, AGO2, MDH2, FKBP8, USP14, PUM2, RPS26, TRAK1, DCTD, RPL38, SMARCA2, AFTPH, SS18, CCDC12, RAB1A, NARF, LEPROT, ATP5MF, DYNLL2, SYT5, AKAP9, RPL37A, EPAS1, SUMO1, DDR1, ARIH2, ACO2, TAPBP, FAM174A, CIB1, PEF1, GFPT1, MGAT1, GCLM, ATP5MC2, RAB3B, ID2, GTF2H3, TOMM40, SF3B6, PHF3, CCDC186, CHMP4B, PSMD7, NFASC, DNAJA3, HNRNPDL, SPTBN1, DAP, ANAPC16, ZBTB35, RABAC1, UBN1, SNAP47, SRRM2, SPATS2L, AGT, NDUFB4, EMC3, CCT2, CMPK1, PGRMC2, ATF6, ANGEL1, C15orf40, VEGFA, SFXN5, TMA7, UBE2D3, CD63, SLC25A29, UBE2E1, DENR, GOSR1, CLSTN1, PPP6R2, POR, LSM10, COX7A2L, SRSF3, PFDN2, TOMM20, GNG10, RNF146, CHD4, INS, DNAJB9, HEXA, SLC6A17, STAU1, SCG2, SLC7A1, PKM, COPB1, DNAJB11, CCNL1, RPL35A, HDAC6, ELOC, UQCR11, CHD2, SHROOM1, N4BP2L2, CTSD, CD14, CGGBP1, HSF1, BRI3, AP3D1, ACOX1, L2HGDH, LAPTM4B, LAMP2, ASB8, KATNBL1, LRP10, SUN2, TCP1, CHCHD5, IPO7, PRDX4, PLEKHB2, IFT22, SREBF2, CACNA2D2, TMEM238, GNB1, GPI, CHD9, LEPR, SIX3, STUB1, PRKCSH, AKR7A2, TMEM176B, TSHZ1, NOP53, MRPS18B, GPX2, TUBGCP2, SLC26A11, GALNT9, CSNK1D, RPS17, TRMT112, AQP3, KMT2E, PARM1, GRM4, COX5B, CAPN1, IRF1, BCAP31, PQBP1, CDS2, SDF2L1, IDH2, NELFCD, ALDH18A1, PARK7, TMCO1, MDK, USP9X, EIF2A, CASR, CTDSP1, PLP2, SNRNP35, TNRC6B, LIN7C, NPEPPS, UBQLN2, COPS6, ZNFX1, PTPRH, VAPA, APP, PRPF19, EEF1D, COL27A1, SLC52A2, PIM3, MACF1, STMN2, TADA2B, PLEKHA1, FEM1A, SLC30A9, SLC25A22, VAV2, ID1, EIF4G2, NCOR1, RYBP, HSPA13, PAWR, VWA1, ZBTB4, CDK2AP2, EFR3A, GNS, REG1A, ATP5MC3, BMP5, SF3B2, TMEM248, DCTN2, PNRC2, TTLL7, CKB, SLIRP, SSH2, ATP5F1D, HSD17B14, PPP1CA, GNAI2, DDX19A, TOR1AIP2, PPP1R15A, EEF1B2, TAF10, PDLIM1, TECPR1, NEU1, IQGAP1, NECTIN3, ASNSD1, DPP8, ARID1B, KIFC3, TMEM245, RPL7, UBL3, PRKACB, FICD, CHID1, MNX1, TCEAL8, TOMM7, PIK3C2A, SLC25A36, CALR, ATP13A3, PLXNA2, PARP1, MAPKAPK2, BUD23, RPL23A, RGL2, PRDX1, SLC33A1, SPATS2, WIPI2, RPRD1A, CCNI, ZFAND2A, ELAPOR1, NDUFAF3, EIF3K, YARS1, PSD, RAB2A, EIF3D, LSM14A, SNRNP70, ANKRD54, RICTOR, RPS6KA3, FBXL15, TUSC3, ZNF207, RNPS1, CELF1, COX4I1, MYCBP2, SDSL, GPAT4, BAIAP3, RC3H2, PCLO, PTEN, RAB6A, TSC22D1, UBE2Z, SRPRB, HDGF, RPS3, NUMBL, SCAF1, ATP6V1G1, VCP, BNIP3, BBX, PCGF2, TMEM219, WARS1, HIF1AN, HMGA1, FXYD6, CCNL2, STX3, NAP1L4, CYB561, POLR2A, PRPF8, COPA, ENO1, TIMM8B, TCEAL3, MZT2B, METTL9, ANAPC11, NPC1, RPS12, RAB3GAP2, TMED9, TACC2, NFE2L1, JUN, CAMK2G, MRPS21, KTN1, SMARCA5, CBFA2T2, ST8SIA3, SORBS2, NME4, UQCRQ, WRNIP1, GNB2, GAA, CASC3, VGF, DCAF16, KDM5C, MTA3, SLC17A5, EHBP1L1, CLU, ADD1, SF3A1, ANP32B, PRPF6, SUPT6H, EEF1A2, NCOA4, TMF1, KIF5C, STARD10, ZBTB43, PI4KB, EXTL3, STIP1, DLK1, ACTN1, MIDN, FIBP, RPS19BP1, ILF2, ATP6V1C1, RPL34, RPL18A, NDUFS3, SYNE1, NAIF1, ENDOD1, HNRNPA3, ATG13, TUBG2, NDUFC1, EIF5, ARPC1B, SPCS1, CALU, CALCOCO2, NPM1, TMEM147, AGO3, SLBP, KPNA6, JPT1, ATG101, LUC7L3, NDUFB8, METTL16, TRIM27, SPOP, IL13RA1, DBI, TMOD1, GANAB, SEC11C, STXBP5, IST1, MPHOSPH8, MYLIP, CENPK, API5, TRMU, ATP6V1F, SEC61A1, CYTH2, C2CD4B, AK2, DDX24, SESN2, HEXIM1, SERF2, HABP4, HNRNPA1, ASH1L, TMEM51, MYO1C, ATP5PO, FUCA1, MRPL55, RBX1, NDUFA9, GADD45G, INA, WIPF2, SEC13, ZNF770, PRDX6, ZNF90, TOR1AIP1, KLF10, SPTB, HSPB1, SYAP1, PLOD2, DNAJC3, STBD1, RTL8A, PIP4P1, FOS, TWF1, COX6B1, DBT, FAM53C, RBBP6, PYCR2, FTH1, RNF187, MED28, SPP1, CERS2, TBCA, CHPF2, ITPK1, DDT, LPP, IFNGR2, YPEL2, ORMDL3, RER1, CHMP3, COQ10B, PTP4A2, TPT1, MBTPS1, RAB22A, PSMD8, YTHDF3, SLC35E1, ARL8B, SH3GLB2, INPPL1, AKT2, EIF3G, CD24, EPC1, TP53I13, SERPINA3, USP7, MDM4, TLE5, TAF7, ZNF428, CRTC3, XIAP, UQCR10, TTC17, CAMK2D, APOL6, SSRP1, HIGD2A, SKIC3, NOP10, TM2D3, FAM91A1, AGAP3, VPS13C, USP34, CPEB4, LMO1, METRN, WASF2, TSPAN31, METTL25B, SERP1, PPM1H, SMAD4, COPB2, RPS29, IAH1, RPS11, EPCAM, GGA2, MBOAT7, GMPPA, HAX1, RHOA, ARID4B, SPG7, RPUSD3, SACM1L, UQCC5, ACTR2, ZNF639, CACUL1, ECE1, HNRNPUL1, MAP1LC3B, IRS2, KLHL42, WDR18, LMNA, CCDC127, USF2, GTF3C6, GGA1, DPM3, MCFD2, HNRNPAB, CNBP, STX1A, MED19, RPLP0, ENTPD3, G6PC3, PLA2G4C, P3H3, NDUFC2, GOLGB1, YIF1A, GORASP2, CDCP1, GATAD2B, USP8, BSG, SELENOK, SELENON, RRP7A, PPHLN1, NUCKS1, THBD, GSE1, ST13, STAT5B, DYNLT1, TUBA1A, SUSD4, PPP1CC, SSH1, CCDC107, ANXA6, PPIB, RPL8, CTRB2, PSMA1, HAGH, CDK5RAP3, TMEM33, KDM2A, CDC123, TMX1, EZR, PRKAR2A, CORO7, USP22, SSU72, MGAT4A, COX8A, MAP2K3, NIPBL, RAB5A, PLXNB2, SDHC, GOLGA2, PPP1R37, CCT3, TKT, SYPL1, ZHX1, NDUFB6, LSM7, RPL29, TMEM263, LNPK, FXR2, B3GNT9, GTF3C4, CLN8, RPL30, SLC7A5, TCEAL9, HSPA8, ZC3HAV1, CACNA1D, SYT7, RABGAP1, POGK, C14orf132, COA8, PUM1, NR2F6, MMS19, CTBP2, HNRNPL, YTHDF1, AIG1, NRDC, YIPF3, SPR, PDCD7, FAM50A, CDKN1B, SNX5, NDUFS7, ARFGEF3, KCNJ11, RAB11FIP1, PLK2, NENF, LMCD1, USP11, GFUS, UBXN6, CBX4, LONP1, PFKFB2, KLF6, ABCC8, IGF2R, FYRD1, RNF126, MAGEF1, EIF3L, LRRC59, EDF1, TIMM10B, TMEM160, NPDC1, CAPZB, SDHAF2, SYP, RDH11, SURF6, SPPL2A, G3BP1, SAMD11, BZW1, SPINK1, NEO1, ATXN7L3B, NTPCR, FBLIM1, CERK, MAP2K7, PNPT1, IFNAR2, KLHDC10, MAZ, POLR2C, HIF1A, LRRC47, ALG5, COX7C, PRP4K, APMAP, LRP11, SZRD1, ARF4, HEBP2, UBA1, PSMC5, SMIM15, MAP7D1, ZNF706, WDR6, RTCA, DDX21, APLP1, TMEM128, CUTA, HAPSTR1, PPP1R14B, SEC14L1, RPS6, DAG1, SCP2, PMM2, ATP5F1B, CKAP4, ZNHIT1, NEDD8, TMED3, P4HA1, CLDN7, ACBD3, MAN1A1, APOOL, RTN1, ARPC4, PPP2R5E, SNX3, SEC24A, ANXA5, COX7A2, SHC2, NUCB1, SF3B5, RPS28, CZIB, NDUFB7, C1orf122, CCDC142, IAPP, SEC11A, TTC19, ACADVL, RETREG1, ACTR10, NDUFA11, PCP4, LRPAP1, SNAP29, ATM, SIPA1L2, MEF2D, EDEM3, TP53BP1, UQCRB, RPL6, POFUT4, PSMD3, GPR108, ABHD2, NNT, BRD3, NFIC, SNW1, GTF2H5, NKX2-2, SMPD4, SRA1, FFAR1, SLTM, ATF2, THAP4, SLC25A1, PDCD5, DDX42, ABHD17A, SIL1, MMUT, FAM162A, MAF1, H1-10, NDUFA2, RSRC2, ITPR3, ELL2, MAP2K2, SLC39A14, SMDT1, PSMD9, GIPC1, KEAP1, IMMP1L, SS18L2, P4HTM, GIGYF2, PPP2CA, CLTC, PLPP5, TXNRD1, TMEM101, LPIN1, KCTD20, JMJD6, HARS1, DGKZ, EIF5A, RAP1GAP2, ZNF37A, PPM1G
